Source: Rummagene, which extracts columns of genes from supplementary tables. Genes are given as human symbols even where the study used another organism, and not in the table's order.

Genes (5): CCL5 GPT IL10 IL7 LBP
Column: fmicb-10-01751.nxml--Unnamed_0
Caption: PC group (which was administered PBS) (P < 0.05 and P < 0.01, respectively) (**Table 1**)  Effects of B. cereus on liver function, serum LBP levels and plasma cytokine levelsALTAlbuminGlobulinCholinesteraseRANTESIL-7IL-10LBP

Paper: PMC6685349
